Source: Rummagene, which extracts columns of genes from supplementary tables. Genes are given as human symbols even where the study used another organism, and not in the table's order.

Genes (8): IL10, IL12A, IL12B, IL17A, IL4, IL6, TJP1, VIP
Column: fnut-09-992102.nxml--Prime
Caption: jejunum and colon using β-actin as an internal reference. Primer sequences are shown in **Table 2**  Primer sequences for quantitative real-time PCRβ-actinVIPMucin 2ZO-1OccludinIL-1βIL-4IL-6IL-10IL-12AIL-12BIL-17IL-23TNF-αTGF-β

Paper: PMC9531825
